Paper: PMC3999643
Source: Rummagene, which extracts columns of genes from supplementary tables. Genes are given as human symbols even where the study used another organism, and not in the table's order.

Column: v1.xml-Table_5-Unnamed_10
Genes (11): APOB, BAZ1B, BCAM, BUD13, GCKR, MLXIPL, NECTIN2, PCSK7, TOMM40, TRIB1, ZPR1
